Paper: PMC11853446
Source: Rummagene, which extracts columns of genes from supplementary tables. Genes are given as human symbols even where the study used another organism, and not in the table's order.

Column: biomedicines-13-00353.nxml-Table_1-Target
Genes (9): DLL4 FBN1 GNAI1 KLF2 KRIT1 PIK3R2 RASA1 TGFBR3 VEGFA
